Paper: PMC6856885
Gene lists read by software from the paper's tables and supplementary files (Rummagene). Names were converted to human gene symbols, whatever the organism studied; row order is not kept.

Column: jcav10p6543.nxml--Gene
Caption: of interest. The sequences of all primers used for qRT-PCR are shown in Table **1**  Primer sequences of relevant genes used for qRT-PCRGAPDHBCL2BCL-XLCOX-2TNFaCyclin D1C-MYCTWIST1MMP2
Genes (5): BCL2, GAPDH, MMP2, PTGS2, TWIST1
